Source: Rummagene, which extracts columns of genes from supplementary tables. Genes are given as human symbols even where the study used another organism, and not in the table's order.

Genes (19): DUSP11, DUSP12, DUSP13A, DUSP13B, DUSP14, DUSP15, DUSP18, DUSP19, DUSP21, DUSP22, DUSP23, DUSP26, DUSP28, DUSP29, DUSP3, DUSP4, EPM2A, RNGTT, STYX
Column: ppat.1013101.s018.xlsx-S4_Table-Protein_homology

Paper: PMC12058148
